Paper: PMC12374832
Source: Rummagene, which extracts columns of genes from supplementary tables. Genes are given as human symbols even where the study used another organism, and not in the table's order.

Column: jcav16p3296.nxml-Table_1-Characteristics
Genes (23): ADAMTS3 ALDH18A1 ASIC2 ASPM ATP2A2 CAPN3 DARS2 FADS2 HNRNPU HSPA4 KIF21A LMNB1 MKI67 PARP1 PHGDH PITX3 PSTPIP1 RCC2 RTBDN STC2 UPB1 VDAC1 ZMPSTE24
